Gene lists read by software from the paper's tables and supplementary files (Rummagene). Names were converted to human gene symbols, whatever the organism studied; row order is not kept.

Genes (227): PIK3CB RNF43 MYCN KRAS COL2A1 BRCA2 SMAD3 BRIP1 ABL1 DROSHA IKBKB ALK REL APC FOXL2 DDB2 FLT3 RHOA CYLD LEF1 PTPN11 FANCE KIT ERBB2 SMARCD1 BCORL1 ATR SF3B1 SALL4 SBDS PRDM1 CDH1 BLM XPC CSF3R KDM5C GRIN2A GNAS NPM1 BTK RPL5 TBX3 CACNA1D PMS2 MSH6 PDGFRA BAP1 FLT4 PIK3R1 IRS4 NRAS LATS1 POLQ STAG2 KDM6A AR FAT4 MAP3K13 PPM1D FUBP1 TSC1 ACVR2A PIK3CA PTPRB ZRSR2 POLE ARID1A DDR2 LRP1B XPO1 LZTR1 NF2 TSC2 JAK2 ERBB4 FAT1 SDHD PTPN13 FAS MAP2K4 MDM2 IL6ST ASXL1 SH2B3 GATA3 IDH1 ZFHX3 ARHGAP26 CXCR4 SETD2 TRAF7 PTPRT SPOP CARD11 SMO STAT3 ATM UBR5 CBL MAP2K2 JUN ARID2 NF1 CBLB DNMT3A ATP1A1 TGFBR2 CTCF AKT1 CASP8 EXT2 NKX2-1 SPEN WAS ATP2B3 PAX5 USP8 NT5C2 PBRM1 BCL6 MDM4 ERG CNOT3 FANCD2 BMPR1A FANCA CREBBP MUTYH GATA2 BUB1B CTNNB1 ERCC3 BIRC3 AXIN2 PTCH1 TBL1XR1 KCNJ5 WRN BCL9L ATRX EZH2 TP63 RAF1 MAP3K1 TRRAP FBXW7 ERBB3 PTPRC NCOR2 BARD1 KAT6A PHOX2B BRCA1 MLH1 AMER1 MAP2K1 HIF1A PLCG1 SDHA DNM2 KMT2A SMARCA4 CHEK2 KMT2D STK11 SFRP4 CRLF2 KDR IDH2 B2M PREX2 GATA1 PTEN NOTCH2 NOTCH1 TSHR FANCG DICER1 PALB2 PPP6C MET EP300 BRAF KLF4 GNAQ JAK1 BCOR NBN SETBP1 EXT1 CD79B NTRK1 TP53 LATS2 IKZF1 QKI NFKBIE CDC73 FBXO11 TET2 VHL SMAD4 KMT2C FH DDX3X MTOR FGFR2 ARID1B CUX1 MSH2 CDK4 SMAD2 RBM10 JAK3 PPP2R1A IL7R ERCC4 WT1 MED12 RAD21 RB1 CDK12 ESR1 CHD4 NCOR1 NFE2L2 AKT2
Column: supp_gr.255620.119_Supplemental_Table_S2.xlsx-Sheet1-Unnamed_15
Caption: Supplemental Material

Paper: PMC7370881
